Source: Rummagene, which extracts columns of genes from supplementary tables. Genes are given as human symbols even where the study used another organism, and not in the table's order.

Genes (10): SH2D3C TOP3B HIRA ITGB2 PI4KA RRP1B SLC2A11 DOP1B SCAF4 SUMO3
Column: pone.0028213.s023.xlsx-Sheet1-Unnamed_7
Caption: RNAs tested was found for 3 out of these 15 cases (Figure 7, and **Table S2**)  Validation results of chimeric transcripts by RNase protection assays. This table lists the RACE name, the pool of poly-A+RNA used, description of the probes, a summary of the RNase Protection Assay screening with a detailed interpretation of the results based on the autoradiography gel.(XLSX)  Click here for additional data file

Genes (9): PI4KA IFNAR1 MIF SUMO3 ARVCF COL6A1 CSTB MORC3 HIRA
Column: pone.0028213.s023.xlsx-Sheet1-Unnamed_13

Paper: PMC3251577
